Paper: PMC12890471
Source: Rummagene, which extracts columns of genes from supplementary tables. Genes are given as human symbols even where the study used another organism, and not in the table's order.

Column: jciinsight-10-191058-s037.pdf-4-Mouse
Genes (14): C6 POLR3E C4A CDK5RAP2 TBL1XR1 C7 CD82 C5 PLAC8 MIEN1 NUCLEOLIN ID1 CNOT11 CKLF

Column: jciinsight-10-191058-s037.pdf-22-Abbreviation
Genes (10): BAX TIMP2 FAP ACTA1 TFEB TSPO MYH7 MMP2 HSPD1 ACTN1

Column: jciinsight-10-191058-s039.xlsx-Fig_3C-Unnamed_1
Genes (9): CD82 C7 C5 NUCLEOLIN C6 TBL1XR1 CKLF PLAC8 C4A

Column: jciinsight-10-191058-s039.xlsx-Fig_4A-Unnamed_1
Genes (6): PLAC8 C6 NUCLEOLIN TBL1XR1 CKLF C4A

Column: jciinsight-10-191058-s039.xlsx-Sup_Fig_3B-Unnamed_1
Genes (7): C7 C5 PLAC8 C4A TBL1XR1 C6 NUCLEOLIN

Column: jciinsight-10-191058-s039.xlsx-Sup_Fig_4A-Unnamed_2
Genes (14): C2 C6 C4A CD82 MIEN1 C3 CDK5RAP2 C5 POLR3E POLR3G C7 CKLF PLAC8 CNOT11
